Gene lists read by software from the paper's tables and supplementary files (Rummagene). Names were converted to human gene symbols, whatever the organism studied; row order is not kept.

Genes (6): PDK4, SCD, KCNJ11, PDX1, PEG3, FTO
Column: pone.0180955.s002.docx-0-Gene
Caption: one of the primers included a 5’-biotin label to allow subsequent analysis by pyrosequencing (**S1 Table**)  Primer and gene information.Primer sequences and CpG locations for the loci included in this study.(DOCX)  Click here for additional data file

Paper: PMC5519053
